Paper: PMC9116026
Gene lists read by software from the paper's tables and supplementary files (Rummagene). Names were converted to human gene symbols, whatever the organism studied; row order is not kept.

Column: 13073_2022_1052_MOESM1_ESM.docx-2-Gene; 13073_2022_1052_MOESM1_ESM.docx-3-Unnamed_0; 13073_2022_1052_MOESM1_ESM.docx-7-; 13073_2022_1052_MOESM1_ESM.docx-8-Gene; 13073_2022_1052_MOESM1_ESM.docx-9-Gene; and 2 more
Caption: the enrollment of cases and controls and sample sizes, are given in Additional File **1**  Additional file 1
Genes (5): BRCA1 PALB2 BRCA2 CHEK2 ATM
